Paper: PMC12831630
Gene lists read by software from the paper's tables and supplementary files (Rummagene). Names were converted to human gene symbols, whatever the organism studied; row order is not kept.

Column: mgen-12-01625-s002.xlsx-TableS1-Unnamed_2
Genes (5): C2, C3, C4A, C5, GJB2
